Paper: PMC5895796
Source: Rummagene, which extracts columns of genes from supplementary tables. Genes are given as human symbols even where the study used another organism, and not in the table's order.

Column: 41467_2018_3720_MOESM2_ESM.xlsx-WES-mutations_txt-GeneSymbol
Caption: Fifteen patients with melorheostosis underwent biopsies of affected and unaffected bone (Supplementary Table **1**)  Supplementary Data 1(XLSX 55 kb)
Genes (266): ABCC5 ACACA ADGRG1 AGL AGO4 ANHX AP3M1 APCDD1L APEH AQP5 ARHGAP6 ARHGEF40 ASIC3 ASXL2 ATG14 ATP6V1D ATP7B B3GLCT B4GALNT3 BACC1 BEST3 BLM BNIPL BRD10 BRSK2 C1orf116 CACNA1A CACNA1S CACNA2D3 CAPN2 CBLC CBLN4 CCAR2 CCDC13 CCL19 CCNA1 CCNL1 CD38 CDC42BPB CDHR1 CDK2 CEMIP CEP295NL CGREF1 CHMP4A CHRNA2 CHRNB1 CHST6 CLCA2 CLDN18 CLDN19 CNTLN COL20A1 COL6A1 COL6A6 COQ2 CORO2B CROCC CTDP1 DBNDD2 DDB1 DDX10 DDX17 DDX50 DISP1 DLG4 DNAJB13 DNMBP DPEP2 ECPAS EEF2 ELP1 EP300 ESR1 EYS FAM221A FAM47A FAM53B FAM91A1 FANCI FBXO31 FCHO2 FGFR3 FOXF2 FOXN4 FOXR1 FRMPD4 GAA GAMT GFRA2 GLB1L2 GNAS GPAM GRIN1 GRK7 GTPBP1 HAAO HIC2 HMCN2 HROB IGSF9B IL40 INPP5D INSL5 INSL6 IQCB1 IQGAP3 ISM1 ISOC1 ITGAM ITIH4 JADE3 KCNA6 KDM4C KEL KIF13B KMT2A KMT2B KMT2D KRABD2 LAMA1 LAMB4 LIMK2 LRG1 LRRC7 MAGEE2 MAP2K1 MAP3K11 MARCHF4 MAST4 MBD6 MCM8 MDN1 METAP2 MIEF2 MPND MTA3 MUTYH MYH10 MYH2 NAA35 NAP1L3 NBEA NEDD4L NEFL NFE2L3 NFKB1 NISCH NPHS1 NUFIP1 OR1C1 OR2AT4 OR5AP2 P2RX4 PACS1 PCDH1 PCK1 PDE4B PDE6A PDIA3 PDIA6 PDSS1 PFAS PGM5 PGPEP1L PHEX PHF12 PHKA2 PIAS1 PIEZO1 PLCH2 PLEKHG4B PLXNA3 PLXNC1 POLE PQBP1 PRF1 PRKDC PRRC2B PRSS21 PRSS8 PTN RAB40C RAB44 RAD21L1 RAD54B RASGRP4 RBMXL3 RNF17 RSKR RTN2 RUVBL2 SACK1D SEC16B SEC61A1 SELPLG SF3A3 SGIP1 SGSM2 SHD SIM1 SIRT5 SLC12A8 SLC16A11 SLC26A11 SLC30A10 SMAD3 SMC1A SORBS3 SPEM2 SPIN4 SPTBN5 SPTLC1 SRSF4 SSC5D STARD9 SUPT16H SUPT7L SYDE1 SZT2 TAF2 TBATA TBX15 TECPR1 TFR2 TIGD1 TJP2 TLR7 TLX1 TMEM121B TNFAIP6 TNIP1 TNNT1 TOM1L1 TRIM66 TSC2 TSPEAR TTC28 TULP2 TUT4 UBE4A UBE4B ULK1 UNC45B UNC5CL USH2A VCAN WDR11 WWP1 WWP2 XPO6 YIF1A YLPM1 ZBTB21 ZCCHC14 ZMYM4 ZNF138 ZNF185 ZNF24 ZNF264 ZNF385B ZNF548 ZNF583 ZNF786 ZNF875 ZSCAN10
